Gene lists read by software from the paper's tables and supplementary files (Rummagene). Names were converted to human gene symbols, whatever the organism studied; row order is not kept.

Genes (6): MSH6 OPRD1 OR4F5 PLA2G4E SOS2 XIAP
Column: cas0105-0537-sd5.xls-Table_S2-A-Unnamed_200
Caption: Gene sets of the KEGG pathway, STAT3, NF-κB and PI3K/Akt

Genes (7): LTA MTOR OPRK1 OR4F6 PLA2G5 SSH1 ZYX
Column: cas0105-0537-sd5.xls-Table_S2-A-Unnamed_201
Caption: Gene sets of the KEGG pathway, STAT3, NF-κB and PI3K/Akt

Genes (6): LTB MYC OPRL1 OR4K1 PLA2G6 SSH2
Column: cas0105-0537-sd5.xls-Table_S2-A-Unnamed_202
Caption: Gene sets of the KEGG pathway, STAT3, NF-κB and PI3K/Akt

Genes (6): LTBR NCOA4 OPRM1 OR4K13 PPM1A SSH3
Column: cas0105-0537-sd5.xls-Table_S2-A-Unnamed_203
Caption: Gene sets of the KEGG pathway, STAT3, NF-κB and PI3K/Akt

Genes (6): MET NFKB1 OR4K14 OXTR PPM1B TIAM1
Column: cas0105-0537-sd5.xls-Table_S2-A-Unnamed_204
Caption: Gene sets of the KEGG pathway, STAT3, NF-κB and PI3K/Akt

Genes (6): MPL NFKB2 OR4K15 P2RX1 PPP3CA TIAM2
Column: cas0105-0537-sd5.xls-Table_S2-A-Unnamed_205
Caption: Gene sets of the KEGG pathway, STAT3, NF-κB and PI3K/Akt

Genes (6): NFKBIA NGFR OR4K17 P2RX2 PPP3CB TMSB4X
Column: cas0105-0537-sd5.xls-Table_S2-A-Unnamed_206
Caption: Gene sets of the KEGG pathway, STAT3, NF-κB and PI3K/Akt

Genes (6): NKX3-1 OR4K2 OSM P2RX3 PPP3CC TMSB4Y
Column: cas0105-0537-sd5.xls-Table_S2-A-Unnamed_207
Caption: Gene sets of the KEGG pathway, STAT3, NF-κB and PI3K/Akt

Genes (5): NOS2 OR4K5 OSMR P2RX4 PPP3R1
Column: cas0105-0537-sd5.xls-Table_S2-A-Unnamed_208
Caption: Gene sets of the KEGG pathway, STAT3, NF-κB and PI3K/Akt

Genes (6): NRAS OR4L1 P2RX5 PDGFA PPP3R2 VAV1
Column: cas0105-0537-sd5.xls-Table_S2-A-Unnamed_209
Caption: Gene sets of the KEGG pathway, STAT3, NF-κB and PI3K/Akt

Genes (6): NTRK1 OR4M1 P2RX6 PDGFB PPP5C VAV2
Column: cas0105-0537-sd5.xls-Table_S2-A-Unnamed_210
Caption: Gene sets of the KEGG pathway, STAT3, NF-κB and PI3K/Akt

Genes (6): OR4M2 P2RX7 PAX8 PDGFC PRKACA VAV3
Column: cas0105-0537-sd5.xls-Table_S2-A-Unnamed_211
Caption: Gene sets of the KEGG pathway, STAT3, NF-κB and PI3K/Akt

Genes (6): OR4N2 P2RY1 PDGFA PDGFRA PRKACB VCL
Column: cas0105-0537-sd5.xls-Table_S2-A-Unnamed_212
Caption: Gene sets of the KEGG pathway, STAT3, NF-κB and PI3K/Akt

Genes (6): OR4N4 P2RY10 PDGFB PDGFRB PRKACG WAS
Column: cas0105-0537-sd5.xls-Table_S2-A-Unnamed_213
Caption: Gene sets of the KEGG pathway, STAT3, NF-κB and PI3K/Akt

Genes (6): OR4N5 P2RY11 PDGFRA PF4 PRKCA WASF1
Column: cas0105-0537-sd5.xls-Table_S2-A-Unnamed_214
Caption: Gene sets of the KEGG pathway, STAT3, NF-κB and PI3K/Akt

Genes (6): OR4P4 P2RY13 PDGFRB PF4V1 PRKCB WASF2
Column: cas0105-0537-sd5.xls-Table_S2-A-Unnamed_215
Caption: Gene sets of the KEGG pathway, STAT3, NF-κB and PI3K/Akt

Genes (6): OR4Q3 P2RY14 PGF PLEKHO2 PRKCG WASL
Column: cas0105-0537-sd5.xls-Table_S2-A-Unnamed_216
Caption: Gene sets of the KEGG pathway, STAT3, NF-κB and PI3K/Akt

Genes (5): OR4S1 P2RY2 PIAS1 PPBP PRKX
Column: cas0105-0537-sd5.xls-Table_S2-A-Unnamed_217
Caption: Gene sets of the KEGG pathway, STAT3, NF-κB and PI3K/Akt

Genes (5): OR4X1 P2RY6 PIAS3 PRL PTPN7
Column: cas0105-0537-sd5.xls-Table_S2-A-Unnamed_219
Caption: Gene sets of the KEGG pathway, STAT3, NF-κB and PI3K/Akt

Genes (5): OR4X2 P2RY8 PIAS4 PRLR PTPRR
Column: cas0105-0537-sd5.xls-Table_S2-A-Unnamed_220
Caption: Gene sets of the KEGG pathway, STAT3, NF-κB and PI3K/Akt

Genes (5): OR51A2 PARD3 PIK3CA RAC1 RELT
Column: cas0105-0537-sd5.xls-Table_S2-A-Unnamed_221
Caption: Gene sets of the KEGG pathway, STAT3, NF-κB and PI3K/Akt

Genes (5): OR51A4 PIK3CB PLG RAC2 TGFB1
Column: cas0105-0537-sd5.xls-Table_S2-A-Unnamed_222
Caption: Gene sets of the KEGG pathway, STAT3, NF-κB and PI3K/Akt

Genes (5): OR51B2 PIK3CG PRL RAF1 TGFB3
Column: cas0105-0537-sd5.xls-Table_S2-A-Unnamed_224
Caption: Gene sets of the KEGG pathway, STAT3, NF-κB and PI3K/Akt

Genes (5): OR51B4 PIK3R1 PRLHR RAP1A TGFBR1
Column: cas0105-0537-sd5.xls-Table_S2-A-Unnamed_225
Caption: Gene sets of the KEGG pathway, STAT3, NF-κB and PI3K/Akt

Genes (5): OR51B5 PIK3R2 PRLR RAP1B TGFBR2
Column: cas0105-0537-sd5.xls-Table_S2-A-Unnamed_226
Caption: Gene sets of the KEGG pathway, STAT3, NF-κB and PI3K/Akt

Genes (5): OR51B6 PIK3R3 PRSS1 RAPGEF2 TNF
Column: cas0105-0537-sd5.xls-Table_S2-A-Unnamed_227
Caption: Gene sets of the KEGG pathway, STAT3, NF-κB and PI3K/Akt

Genes (5): OR51D1 PIK3R5 PRSS2 RASA1 TNFRSF10A
Column: cas0105-0537-sd5.xls-Table_S2-A-Unnamed_228
Caption: Gene sets of the KEGG pathway, STAT3, NF-κB and PI3K/Akt

Genes (5): OR51E1 PLCG1 PRSS3 RASA2 TNFRSF10B
Column: cas0105-0537-sd5.xls-Table_S2-A-Unnamed_229
Caption: Gene sets of the KEGG pathway, STAT3, NF-κB and PI3K/Akt

Genes (5): OR51E2 PLCG2 PTAFR RASGRF1 TNFRSF10C
Column: cas0105-0537-sd5.xls-Table_S2-A-Unnamed_230
Caption: Gene sets of the KEGG pathway, STAT3, NF-κB and PI3K/Akt

Genes (5): OR51F1 PLD1 PTGDR RASGRF2 TNFRSF10D
Column: cas0105-0537-sd5.xls-Table_S2-A-Unnamed_231
Caption: Gene sets of the KEGG pathway, STAT3, NF-κB and PI3K/Akt

Genes (5): OR51F2 PML PTGER1 RASGRP1 TNFRSF11A
Column: cas0105-0537-sd5.xls-Table_S2-A-Unnamed_232
Caption: Gene sets of the KEGG pathway, STAT3, NF-κB and PI3K/Akt

Genes (5): OR51G1 PPARD PTGER2 RASGRP2 TNFRSF11B
Column: cas0105-0537-sd5.xls-Table_S2-A-Unnamed_233
Caption: Gene sets of the KEGG pathway, STAT3, NF-κB and PI3K/Akt

Genes (5): OR51G2 PPARG PTGER3 RASGRP3 TNFRSF12A
Column: cas0105-0537-sd5.xls-Table_S2-A-Unnamed_234
Caption: Gene sets of the KEGG pathway, STAT3, NF-κB and PI3K/Akt

Genes (5): OR51I1 PRKCA PTGER4 RASGRP4 TNFRSF13B
Column: cas0105-0537-sd5.xls-Table_S2-A-Unnamed_235
Caption: Gene sets of the KEGG pathway, STAT3, NF-κB and PI3K/Akt

Genes (5): OR51I2 PRKCB PTGFR RELA TNFRSF13C
Column: cas0105-0537-sd5.xls-Table_S2-A-Unnamed_236
Caption: Gene sets of the KEGG pathway, STAT3, NF-κB and PI3K/Akt

Genes (5): OR51L1 PRKCG PTGIR RELB TNFRSF14
Column: cas0105-0537-sd5.xls-Table_S2-A-Unnamed_237
Caption: Gene sets of the KEGG pathway, STAT3, NF-κB and PI3K/Akt

Genes (5): OR51M1 PTCH1 PTH1R RPS6KA1 TNFRSF17
Column: cas0105-0537-sd5.xls-Table_S2-A-Unnamed_238
Caption: Gene sets of the KEGG pathway, STAT3, NF-κB and PI3K/Akt

Genes (5): OR51Q1 PTCH2 PTH2R RPS6KA2 TNFRSF18
Column: cas0105-0537-sd5.xls-Table_S2-A-Unnamed_239
Caption: Gene sets of the KEGG pathway, STAT3, NF-κB and PI3K/Akt

Genes (5): OR51S1 PTEN RPS6KA3 RXFP1 TNFRSF19
Column: cas0105-0537-sd5.xls-Table_S2-A-Unnamed_240
Caption: Gene sets of the KEGG pathway, STAT3, NF-κB and PI3K/Akt

Genes (5): OR51T1 PTGS2 RPS6KA4 RXFP2 TNFRSF1A
Column: cas0105-0537-sd5.xls-Table_S2-A-Unnamed_241
Caption: Gene sets of the KEGG pathway, STAT3, NF-κB and PI3K/Akt

Genes (5): OR51V1 PTK2 RPS6KA5 S1PR1 TNFRSF1B
Column: cas0105-0537-sd5.xls-Table_S2-A-Unnamed_242
Caption: Gene sets of the KEGG pathway, STAT3, NF-κB and PI3K/Akt

Genes (5): OR52A1 RAC1 RPS6KA6 S1PR2 TNFRSF21
Column: cas0105-0537-sd5.xls-Table_S2-A-Unnamed_243
Caption: Gene sets of the KEGG pathway, STAT3, NF-κB and PI3K/Akt

Genes (5): OR52A5 RAC2 RRAS S1PR3 TNFRSF25
Column: cas0105-0537-sd5.xls-Table_S2-A-Unnamed_244
Caption: Gene sets of the KEGG pathway, STAT3, NF-κB and PI3K/Akt

Genes (5): OR52B2 RAC3 RRAS2 S1PR4 TNFRSF4
Column: cas0105-0537-sd5.xls-Table_S2-A-Unnamed_245
Caption: Gene sets of the KEGG pathway, STAT3, NF-κB and PI3K/Akt

Genes (5): OR52B4 RAD51 S1PR5 SOS1 TNFRSF6B
Column: cas0105-0537-sd5.xls-Table_S2-A-Unnamed_246
Caption: Gene sets of the KEGG pathway, STAT3, NF-κB and PI3K/Akt

Genes (5): OR52B6 RAF1 SCTR SOS2 TNFRSF8
Column: cas0105-0537-sd5.xls-Table_S2-A-Unnamed_247
Caption: Gene sets of the KEGG pathway, STAT3, NF-κB and PI3K/Akt

Genes (5): OR52D1 RALA SRF SSTR1 TNFRSF9
Column: cas0105-0537-sd5.xls-Table_S2-A-Unnamed_248
Caption: Gene sets of the KEGG pathway, STAT3, NF-κB and PI3K/Akt

Genes (5): OR52E2 RALB SSTR2 STK3 TNFSF10
Column: cas0105-0537-sd5.xls-Table_S2-A-Unnamed_249
Caption: Gene sets of the KEGG pathway, STAT3, NF-κB and PI3K/Akt

Genes (5): OR52E4 RALBP1 SSTR3 STK4 TNFSF11
Column: cas0105-0537-sd5.xls-Table_S2-A-Unnamed_250
Caption: Gene sets of the KEGG pathway, STAT3, NF-κB and PI3K/Akt

Genes (5): OR52E6 RALGDS SSTR4 STMN1 TNFSF12
Column: cas0105-0537-sd5.xls-Table_S2-A-Unnamed_251
Caption: Gene sets of the KEGG pathway, STAT3, NF-κB and PI3K/Akt

Genes (5): OR52E8 RARA SSTR5 TAB1 TNFSF13
Column: cas0105-0537-sd5.xls-Table_S2-A-Unnamed_252
Caption: Gene sets of the KEGG pathway, STAT3, NF-κB and PI3K/Akt

Genes (5): OR52H1 RARB TAAR1 TAB2 TNFSF13B
Column: cas0105-0537-sd5.xls-Table_S2-A-Unnamed_253
Caption: Gene sets of the KEGG pathway, STAT3, NF-κB and PI3K/Akt

Genes (5): OR52I1 RASSF1 TAAR2 TAOK1 TNFSF14
Column: cas0105-0537-sd5.xls-Table_S2-A-Unnamed_254
Caption: Gene sets of the KEGG pathway, STAT3, NF-κB and PI3K/Akt

Genes (5): OR52I2 RASSF5 TAAR5 TAOK2 TNFSF15
Column: cas0105-0537-sd5.xls-Table_S2-A-Unnamed_255
Caption: Gene sets of the KEGG pathway, STAT3, NF-κB and PI3K/Akt

Genes (23): ABI3 ACTN1 ADRB2 AFP AKR1B1 AKT1 APAF1 ARNT ATF1 ATF2 BAG4 BCL10 BCL3 CD14 CD247 CD28 CHUK CUZD1 DNAJA3 ECSIT EIF2AK2 GPX1 IKBKB
Column: cas0105-0537-sd5.xls-Table_S2-B-Unnamed_1
Caption: Gene sets of the KEGG pathway, STAT3, NF-κB and PI3K/Akt

Genes (24): ACTN1 ACTR1A AKT1 ALG6 APC BAD BAX BCL2 BIRC3 CARD11 CASP2 CCND1 CD3D CD80 CDKN1A CHUK CREBBP DNAJC3 ECSIT FADD FOS GSR HSPA1A IRAK1
Column: cas0105-0537-sd5.xls-Table_S2-B-Unnamed_2
Caption: Gene sets of the KEGG pathway, STAT3, NF-κB and PI3K/Akt

Genes (27): ACTN3 ADAMTS5 AMOTL1 ANXA1 AXIN1 BCL2 BID CASP8 CASP9 CCNE1 CD247 CD3E CD86 CHUK DUSP1 ECSIT EIF2AK2 EPO FOSL1 GSS HRAS IFNA1 IFNG IKBKB IRAK3 MYD88 NFKB1
Column: cas0105-0537-sd5.xls-Table_S2-B-Unnamed_3
Caption: Gene sets of the KEGG pathway, STAT3, NF-κB and PI3K/Akt

Genes (29): ANKHD1 BCL2A1 BIRC2 CALM1 CCND1 CD3D CD3G CDC42 CDK2 CHUK COQ8B CRADD CXCL8 EIF2AK2 EIF2S1 EP300 EPOR FADD FOSL2 IFNB1 IFNGR1 IKBKB IKBKE IKBKG IRAK4 JUN NFKB1 NFKBIA NGF
Column: cas0105-0537-sd5.xls-Table_S2-B-Unnamed_4
Caption: Gene sets of the KEGG pathway, STAT3, NF-κB and PI3K/Akt

Genes (27): AKT1S1 AMOTL1 ANP32A BCL2L1 BIRC3 CALM2 CD14 CD3E CD4 CDK4 EIF2S2 ELK1 FASLG FYN GRIN1 IFNAR1 IFNGR2 IKBKB IL1A IL2 LY96 MAP2K1 NFKB1 NFKBIA NGF NGFR RIPK1
Column: cas0105-0537-sd5.xls-Table_S2-B-Unnamed_5
Caption: Gene sets of the KEGG pathway, STAT3, NF-κB and PI3K/Akt

Genes (30): AKT2 ANKHD1 ARHGAP5 BIRC2 CALM3 CASP10 CD3G CDK6 CTNNB1 ENAH FOS FOXO1 GRB2 HIF1A IFNAR2 IKBKB IKBKG IL1A IL1B IL1R1 IL4 MAP3K1 MAP3K14 MAPK1 NFKB2 NGF NGFR NOX1 PRKCI TNF
Column: cas0105-0537-sd5.xls-Table_S2-B-Unnamed_6
Caption: Gene sets of the KEGG pathway, STAT3, NF-κB and PI3K/Akt

Genes (27): ALG6 AP1S2 ARHGAP8 BIRC3 CASP3 CD4 CDKN1A CORIN CXCL8 DVL1 EVL FOXO3 IFNB1 IKBKB IL1B IRAK1 JAK2 JUN LCK MAPK3 MYD88 NFKB1 NFKBIA NGFR RELA RIPK2 TNFRSF1A
Column: cas0105-0537-sd5.xls-Table_S2-B-Unnamed_7
Caption: Gene sets of the KEGG pathway, STAT3, NF-κB and PI3K/Akt

Genes (26): AMOTL1 ARHGEF2 BIRC5 CASP6 CDKN1B CHUK EIF2AK2 FOXO4 FYB1 IKBKG IL1R1 IRF9 LIN7A LTA MAP2K3 MAP3K1 MYC NFKB1 NFKBIA PAK1 PRKCI REL SIGIRR SOD1 SQSTM1 TNFRSF1B
Column: cas0105-0537-sd5.xls-Table_S2-B-Unnamed_8
Caption: Gene sets of the KEGG pathway, STAT3, NF-κB and PI3K/Akt

Genes (25): AP1G2 ARPC5 BNIP3 CASP7 CHUK FZD1 GH1 GNAS GRAP2 HLA-DMA IL1RAP IRAK1 MAP2K3 MAP2K6 MAP3K14 MAP3K5 MAPK8 NFKB1 NFKBIA PAK2 RELA TIRAP TNF TRADD TRAF6
Column: cas0105-0537-sd5.xls-Table_S2-B-Unnamed_9
Caption: Gene sets of the KEGG pathway, STAT3, NF-κB and PI3K/Akt

Genes (26): APBA1 ASCL3 CASP8 E2F1 GHR GJA1 GNB1 HLA-DMA HLA-DMB IL1RN JUN MAP2K4 MAP3K14 MAP3K7 MAP4K5 NFKB1 NFKBIA RAC1 RELA RELB RIPK2 TLR1 TP53 TRAF2 UBB XDH
Column: cas0105-0537-sd5.xls-Table_S2-B-Unnamed_10
Caption: Gene sets of the KEGG pathway, STAT3, NF-κB and PI3K/Akt

Genes (23): ARHGAP5 ASH1L CASP9 CD274 GNAI1 GNGT1 HLA-DMB HLA-DOA HRAS HSP90AA1 IL6 LY96 MAP2K6 MAP3K7 MAPK14 MYD88 PLCB1 RB1 RELA SOD2 SQSTM1 TLR10 VAV1
Column: cas0105-0537-sd5.xls-Table_S2-B-Unnamed_11
Caption: Gene sets of the KEGG pathway, STAT3, NF-κB and PI3K/Akt

Genes (20): ARHGEF2 ATF5 BAHD1 CFLAR GSK3B HLA-DOA HLA-DOB HSP90AA1 IKBKB IRAK1 MAP2K3 MAP3K1 MAPK11 MAPK8 NFKB1 PRKCA RELA TLR2 TNFRSF11A TRAF6
Column: cas0105-0537-sd5.xls-Table_S2-B-Unnamed_12
Caption: Gene sets of the KEGG pathway, STAT3, NF-κB and PI3K/Akt

Genes (20): ADGRB2 ARPC2 ATP1B1 CHUK CYLD HLA-DOB HLA-DPA1 IKBKG IRAK1 IRAK2 MAP2K4 MAP3K14 MAPK14 NFKB1 NFKBIA PRKCB TAX1BP3 TLR4 TNFSF11 UBB
Column: cas0105-0537-sd5.xls-Table_S2-B-Unnamed_13
Caption: Gene sets of the KEGG pathway, STAT3, NF-κB and PI3K/Akt

Genes (21): ATP1B3 BAZ2B BCKDK CYCS FAS HLA-DPA1 HLA-DPB1 IRAK3 LBP MAP2K6 MAP4K2 MAPK1 MYD88 NFKB1 NFKBIA NOS3 RAF1 RELA TLR5 TNF TRAF6
Column: cas0105-0537-sd5.xls-Table_S2-B-Unnamed_14
Caption: Gene sets of the KEGG pathway, STAT3, NF-κB and PI3K/Akt

Genes (19): BAZ2B BCL11A BCL3 DFFA FASLG HLA-DPB1 HLA-DQA1 JUN LEF1 MAP3K1 MAPK14 MAPK3 NFKB1 NFKBIA NPPA RELA RIPK1 TLR6 TNFRSF1A
Column: cas0105-0537-sd5.xls-Table_S2-B-Unnamed_15
Caption: Gene sets of the KEGG pathway, STAT3, NF-κB and PI3K/Akt

Genes (20): BCKDK BCL2L1 BCL6B DFFB GADD45B HLA-DQA1 HLA-DQA2 LY96 MAP2K3 MAP3K14 MAPK8 NFKB1 NFKBIA NR3C1 PDPK1 TAB1 TLR7 TNF TNFRSF1B TNFRSF9
Column: cas0105-0537-sd5.xls-Table_S2-B-Unnamed_16
Caption: Gene sets of the KEGG pathway, STAT3, NF-κB and PI3K/Akt

Genes (17): BCL3 BIRC3 FADD HLA-DQA2 HLA-DQB1 IER3 MAP2K6 MAP3K7 MYD88 NFKB1 NFKBIA NR3C1 PIK3CA TLR4 TLR8 TP53 TRAF2
Column: cas0105-0537-sd5.xls-Table_S2-B-Unnamed_17
Caption: Gene sets of the KEGG pathway, STAT3, NF-κB and PI3K/Akt

Genes (17): BCOR BDNF BLCAP GAS2 HLA-DQB1 HLA-DRA MAP3K1 MAPK14 MDM2 NFKB1 NFKBIA PAK1 PIK3CG RELA TLR9 TNF USH1C
Column: cas0105-0537-sd5.xls-Table_S2-B-Unnamed_18
Caption: Gene sets of the KEGG pathway, STAT3, NF-κB and PI3K/Akt

Genes (17): BDNF BMF BMP2K HLA-DRA HLA-DRB1 LMNA MAP3K14 MAPK8 PDPK1 PIK3CA PIK3R1 RELA SMAD3 SOD2 TNFAIP3 TRAF6 WT1
Column: cas0105-0537-sd5.xls-Table_S2-B-Unnamed_19
Caption: Gene sets of the KEGG pathway, STAT3, NF-κB and PI3K/Akt

Genes (14): BFSP1 HLA-DRB1 HLA-DRB3 MAP3K14 MAP3K7 MYD88 PIK3CA PIK3R1 PPP2CA RELA RIPK1 SMAD4 TERT TNFRSF1A
Column: cas0105-0537-sd5.xls-Table_S2-B-Unnamed_20
Caption: Gene sets of the KEGG pathway, STAT3, NF-κB and PI3K/Akt

Genes (13): BMF C1QL1 HLA-DRB3 HLA-DRB5 MAPK14 NFKB1 PIK3R1 RAC1 RELA TANK TGFBR1 TNF TNFRSF1B
Column: cas0105-0537-sd5.xls-Table_S2-B-Unnamed_21
Caption: Gene sets of the KEGG pathway, STAT3, NF-κB and PI3K/Akt

Genes (13): BNC2 CA9 HLA-DRB5 IKBKB MAPK8 NFKBIA PPP2CA RAF1 TGFBR2 TNF TNFAIP3 TRADD YWHAH
Column: cas0105-0537-sd5.xls-Table_S2-B-Unnamed_22
Caption: Gene sets of the KEGG pathway, STAT3, NF-κB and PI3K/Akt

Genes (11): CCDC8 IKBKG ITK MYD88 PGLYRP1 RB1 RELA TLR2 TNFRSF10A TNFRSF1A TRAF6
Column: cas0105-0537-sd5.xls-Table_S2-B-Unnamed_23
Caption: Gene sets of the KEGG pathway, STAT3, NF-κB and PI3K/Akt

Genes (12): CACNG3 CCL22 INPP5D LAT NFKB1 PPARA RELA RIPK1 TIRAP TNF TNFRSF10B TRADD
Column: cas0105-0537-sd5.xls-Table_S2-B-Unnamed_24
Caption: Gene sets of the KEGG pathway, STAT3, NF-κB and PI3K/Akt

Genes (11): C1QL1 CASKIN1 CCL5 LCK NFKBIA RELA RHOA SPTAN1 TLR4 TNFRSF10C TRAF2
Column: cas0105-0537-sd5.xls-Table_S2-B-Unnamed_25
Caption: Gene sets of the KEGG pathway, STAT3, NF-κB and PI3K/Akt

Genes (10): CASKIN2 CD74 LCP2 MALT1 RELA TAB1 TFDP1 TNFRSF10A TNFRSF21 TOLLIP
Column: cas0105-0537-sd5.xls-Table_S2-B-Unnamed_26
Caption: Gene sets of the KEGG pathway, STAT3, NF-κB and PI3K/Akt

Genes (10): CACNA1E CCL20 CDC14A MAP3K7 NCK1 TAB1 TAB2 TNFRSF10B TNFSF10 WNT1
Column: cas0105-0537-sd5.xls-Table_S2-B-Unnamed_27
Caption: Gene sets of the KEGG pathway, STAT3, NF-κB and PI3K/Akt

Genes (8): CCL5 CDC37 NFKB1 PAK1 TGFB1 TIRAP TNFRSF25 TP53
Column: cas0105-0537-sd5.xls-Table_S2-B-Unnamed_28
Caption: Gene sets of the KEGG pathway, STAT3, NF-κB and PI3K/Akt

Genes (9): CD69 CD83 CDH5 NFKBIA PAK2 TGFB2 TLR10 TNFSF10 TRAF1
Column: cas0105-0537-sd5.xls-Table_S2-B-Unnamed_29
Caption: Gene sets of the KEGG pathway, STAT3, NF-κB and PI3K/Akt

Genes (9): CD74 CD86 CDK6 PDPK1 PLCG1 TGFB3 TLR2 TNFSF12 TRAF2
Column: cas0105-0537-sd5.xls-Table_S2-B-Unnamed_30
Caption: Gene sets of the KEGG pathway, STAT3, NF-κB and PI3K/Akt

Genes (9): CD86 CDC14A CGGBP1 PIK3CA TLR3 TNF TRA TRADD XIAP
Column: cas0105-0537-sd5.xls-Table_S2-B-Unnamed_31
Caption: Gene sets of the KEGG pathway, STAT3, NF-κB and PI3K/Akt

Genes (8): CDC14A CDK6 CHD4 PIK3CB TLR4 TOLLIP TRAF2 TRB
Column: cas0105-0537-sd5.xls-Table_S2-B-Unnamed_32
Caption: Gene sets of the KEGG pathway, STAT3, NF-κB and PI3K/Akt

Genes (7): CDK6 CGN CLCN1 PIK3R1 TLR6 TRAF6 XIAP
Column: cas0105-0537-sd5.xls-Table_S2-B-Unnamed_33
Caption: Gene sets of the KEGG pathway, STAT3, NF-κB and PI3K/Akt

Genes (6): CHD6 CLCN1 CTAGE4 PRKCQ TLR9 VASP
Column: cas0105-0537-sd5.xls-Table_S2-B-Unnamed_35
Caption: Gene sets of the KEGG pathway, STAT3, NF-κB and PI3K/Akt

Genes (6): CCN2 CLCN2 CPLX2 PTEN TOLLIP WAS
Column: cas0105-0537-sd5.xls-Table_S2-B-Unnamed_36
Caption: Gene sets of the KEGG pathway, STAT3, NF-κB and PI3K/Akt

Genes (6): CLDN5 CSF2 CUEDC1 RELA TRAF6 ZAP70
Column: cas0105-0537-sd5.xls-Table_S2-B-Unnamed_37
Caption: Gene sets of the KEGG pathway, STAT3, NF-κB and PI3K/Akt

Genes (265): A1CF ABCA1 ABCB1 ABTB2 ACSL5 ADAMTSL1 AKAP12 ALPK1 ANGEL2 ANKRD44 ANPEP AP4B1 APOBEC3G AR ARID5A ARMH3 ASCC3 ATF3 ATP5F1E ATP6V0E1 ATP6V1G1 B2M BIRC3 BLTP1 BMP2K BTN2A2 BTN3A1 C19orf33 C1QTNF2 C1orf162 C1orf54 C21orf91 CAB39L CCDC32 CCDC93 CCND1 CCNQ CCT8 CD55 CDC40 CEACAM1 CGRRF1 CHMP5 CHRDL1 CITED4 CLEC2B CLEC4A CLIP1 COMMD6 COPS9 CPEB2 CTBS CTNND1 CYB561 CYB5R1 CYLD DDX6 DHRS12 DIP2B DIS3L2 DNAJB9 DNAJC3 DOCK11 DOK5 DTNBP1 DUSP1 DUSP23 DYNLRB2 EDEM2 EDN1 EMC4 EPAS1 EPHA2 EPHA4 ERICH1 ERMN ERN1 EXOC1 FAM209A FAU FIS1 FMO3 FOS FYRD1 GHRL GPR4 H4C12 HBP1 HCAR3 HDLBP HEG1 HOPX HSPA5 ID4 IDS IFI27L2 IGK IL1A IL1B IL6 IL6ST JAK2 JCHAIN KIDINS220 KLF4 KLF6 KLHL5 KMO LCE2A LGALS2 LIMS3 LMO2 LONRF1 LRRC17 LRRFIP1 LY6K LY96 MACF1 MAP3K5 MAPK1IP1L MCF2L MCL1 MED9 MEI1 MR1 MRPL53 MRPL54 MS4A14 MYCBP2 MYH14 MYL5 MYL6 MYO5A MYO6 NAA38 NAB1 NAV2 NEU1 NFKBIA NOD2 NRXN3 NUDT22 ORC6 OSBPL2 OSTM1 OTUD4 OTULINL OVCA2 PAIP2B PASK PBX4 PCDHA1 PDLIM5 PFDN5 PHF11 PIGT PIK3C2B PLA2G4C PLEKHA6 PLEKHG3 PMCH PNPLA8 PPP1R14A PSEN1 PSIP1 PTGS1 PTGS2 RABGAP1L RALGAPA2 RASD1 RASGRF2 RBP4 RHCG RNF113A RNF19A RPL10 RPL26 RPL27 RPL31 RPL34 RPL36 RPL39 RPL9 RPRD1B RPS10 RPS15A RPS21 RPS7 RUBCN SAMD14 SAT1 SAT2 SCNM1 SDCBP SDF2 SELENBP1 SELENOW SERPINB9 SERTAD1 SESN1 SLAMF1 SNED1 SNX19 SOCS3 SPEF2 SSPN SSR2 SSR4 STAT4 STK32B SYNE1 TES TGOLN2 THBD THNSL2 TIGIT TIMD4 TINF2 TLK2 TMCC2 TMEM174 TMEM256 TMEM59 TMEM9B TMSB10 TNFAIP3 TNIP3 TOMM7 TPST1 TRIP12 TSHZ2 TSPAN31 TSPAN9 TTC3 TXNDC15 UBE2J1 UBQLNL UBR4 USP15 USP28 USP33 VAC14 VAMP4 VASH1 WASHC2C WASHC3 WHAMM XCL2 XRN1 ZBED2 ZBTB43 ZBTB46 ZC3H11A ZDHHC22 ZFAND6 ZFP57 ZFX ZMYM6 ZNF251 ZNF292 ZNF33A ZNF484 ZNF502 ZNF563 ZNG1E
Column: cas0105-0537-sd6.xls-Table_S3-A-Table_S3-A_Genes_up-regulated_in_EBV_DLBCL-E
Caption: Genes upregulated in EBV(+)DLBCL-E and EBV(−)DLBCL

Genes (605): AAMP ABRAXAS1 ACD ACTR1A ACTR3B ACVR2B ACY1 ADAT3 ADIPOQ AFG2A AFG3L2 AGBL5 AHCY AKR7A3 AKR7L AKT1 AKT2 ALKBH6 ANAPC2 ANKFN1 ANKLE1 ANKRD54 ANP32B ANP32E AP3D1 AP3M1 AP3M2 APEH APOM ARHGAP19 ARHGDIA ARHGEF39 ARID2 ARL13B ARL3 ARMC6 ASB6 ASF1B ASMTL ASRGL1 ATAD3A ATP13A3 ATP2A1 ATP9B ATPAF1 ATRIP AURKB BAP1 BBS9 BCAT2 BCKDHB BCL2L12 BCL2L13 BDH1 BLTP3A BMPR1A BRINP3 BTF3 BTG3 BUB3 BZW2 C19orf47 C21orf58 C3orf52 C5orf34 C8orf33 C9orf40 CACNB2 CAD CAMSAP3 CAPZA1 CASC3 CASP2 CBX8 CC2D1A CCDC117 CCDC24 CCDC71 CCDC86 CCHCR1 CCNF CDC20 CDC25A CDCA2 CDCA3 CDCA7L CDIN1 CDIPT CDK5 CDK9 CDT1 CENPL CENPO CEP104 CEP20 CEP44 CEP55 CEP85 CFAP97 CHERP CHMP1A CHST10 CHTF18 CIP2A CKAP2 CLASP2 CLCN2 CLINT1 CLPTM1L CMTM8 CNNM1 CNTROB COQ8B CPSF6 CPTP CREBZF CSNK1E CSNK2B CSTF3 CTDP1 CTDSPL2 CTU1 CXXC1 CYB5R3 DAP DBF4 DBP DCAF7 DCAKD DCTN5 DDC DDX11 DDX49 DDX54 DECR2 DENND1A DEPDC1B DEPDC4 DHFR DHX30 DHX38 DHX9 DIMT1 DLST DMAC2 DMD DNAAF10 DNAAF5 DNAJA3 DNAJC11 DOLPP1 DTYMK DUS3L DVL1 DYM DYNC2I2 E4F1 ECH1 ECT2 EDC4 EID2B EIF3B EIF4G1 ELAC2 ELP4 EMC1 EPB41L1 EPN1 ERAL1 ERCC2 ESPL1 EWSR1 EXOSC5 EXTL2 FAAP24 FADD FADS2 FAM194C FAM222A FANCC FANCD2 FANCI FARSA FASN FBXL6 FBXL8 FBXO21 FBXW9 FEN1 FIGNL1 FKBP4 FLYWCH1 FOXRED2 FPGS FTSJ1 FZR1 GAB1 GEMIN4 GIT1 GMFB GNB1 GOT2 GRIK2 GRWD1 GTF2H4 GTF3C5 GTPBP6 GTSE1 GUCD1 H2BC26 HACD3 HASPIN HCFC1 HCN3 HDHD2 HGH1 HJURP HMGA1 HMGB1 HNRNPA0 HNRNPA1 HNRNPL HNRNPR HOXB13 HRAS HROB HSPA8 HSPBP1 IFRD2 IFT122 IFT80 IGF1R IGHMBP2 ILF3 INCENP ING1 ING5 INTS11 INTS5 IPO11 IPO4 IPO7 IQCC ISL2 ITPK1 JMJD4 KAT8 KATNB1 KCNJ12 KCTD10 KEAP1 KIF11 KIF20A KIF22 KIF3C KIF7 KITLG KLC4 KLHDC3 KLHL17 KLHL8 KLK3 KMT5A KNL1 KNTC1 KPTN KRABD3 KYAT1 LARP4 LBR LHPP LIG1 LIG3 LIN7B LLGL1 LNPK LNX2 LONP1 LRFN3 LRFN4 LRRC34 LRRC47 LRRC51 LRRC57 LSG1 LSM12 LUC7L2 LYPLA2 MAPK3 MAPKAP1 MAPKAPK3 MAST1 MAZ MBD1 MCM3 MCM7 MDH2 MEAF6 MED24 MED25 MED26 MED29 METAP1 METTL22 METTL27 MEX3C MEX3D MGME1 MGST1 MID1IP1 MIS18A MLLT1 MMACHC MOG MPHOSPH10 MRPL4 MRPS2 MSTO1 MTMR12 MUTYH MVK MYBL2 MZT2B NAA35 NABP2 NAF1 NAP1L1 NAPA NAT14 NCAPD2 NCAPG2 NCAPH2 NCOA5 NDC1 NDC80 NELFCD NFYC NIPSNAP3B NKD2 NME7 NOB1 NOC2L NOL6 NOP56 NPRL3 NR2F6 NUBPL NUCKS1 NUDC NUDT8 NUP205 NUSAP1 OBI1 PAFAH1B3 PAK2 PAK4 PAQR4 PARM1 PARS2 PAXIP1 PBLD PCCB PCDH19 PDXP PES1 PEX14 PEX5 PFAS PGAM5 PHF12 PHF13 PHF14 PHYHD1 PHYHIPL PIF1 PIGW PIH1D1 PIP4K2B PKMYT1 PKN3 PLEKHA5 PLK1 PLXNB1 PMPCA POC1A POFUT2 POLA2 POLD1 POLD2 POLDIP3 POLE POLR2E POLR3H POLRMT POMGNT2 PPAN-P2RY11 PPFIA3 PPHLN1 PPM1G PPP1R16A PPP2R1A PPP2R3B PPP2R5D PRAME PREB PRMT1 PRMT5 PRMT7 PRSS27 PSMD2 PSMD3 PSME3 PSMG2 PSRC1 PUDP PYCR3 RAB40AL RAB40C RAD21 RAD9A RANGAP1 RBM12 RBM15B RBMX RECQL4 REPS2 RFNG RGMB RHBDD3 RHNO1 RHPN1 RIBC2 RING1 RMI1 RNF123 RPL27A RPL28 RPRD1A RRP9 RRS1 RSL1D1 RTL10 RUVBL1 RUVBL2 SAE1 SAMM50 SAPCD2 SBNO1 SCAP SCD SCMH1 SCML2 SCYL2 SDHA SEC13 SEC24C SEH1L SEPHS1 SF3A2 SF3B3 SGO1 SHISA5 SHMT2 SLC12A7 SLC25A10 SLC25A41 SLC26A6 SLC4A2 SLC7A1 SLC7A5 SMARCD1 SMN1 SMPD4 SNAPC2 SNRNP48 SNX15 SOCS4 SOSTDC1 SPATA2 SREK1IP1 SRM SRSF1 SRSF10 SRSF9 STK11 STK35 STOML1 STXBP1 SUV39H1 TAC3 TACC3 TBL1XR1 TBL3 TCEA1 TCF19 TCFL5 TELO2 TERT THEM6 THOC5 TIGD5 TIMELESS TIMM44 TMEM109 TMEM143 TMEM230 TMEM263 TMEM97 TMPO TMTC4 TOMM20 TOMM34 TOMM40 TOP1MT TPGS2 TRAF7 TRAP1 TRIB3 TRIM32 TRIM46 TRIOBP TTI1 TTLL12 TUBA1A TUBA1C TUBB3 TUBB4B TUBB6 TUBG1 TUBG2 TULP3 TUT1 TXLNA TXNL4B TYK2 UBA1 UBE2K UBE2S UBE3A UBL4A UBL7 UBQLN4 UBTD2 UBXN10 UCKL1 UHRF1 UNC119B URGCP URI1 URM1 USB1 USP1 USP14 USP44 USP5 UTP11 UTP4 VCP WDR19 WDR25 WDR3 WDR4 WDR62 WDR77 WDR83 WDR90 WRAP53 WWOX XAB2 XPO1 YBX1 YDJC YTHDF2 YWHAG ZBTB7C ZC3HAV1L ZFR ZIC5 ZKSCAN2 ZMYND19 ZNF174 ZNF180 ZNF23 ZNF28 ZNF280A ZNF282 ZNF408 ZNF428 ZNF492 ZNF497 ZNF519 ZNF525 ZNF567 ZNF569 ZNF574 ZNF580 ZNF584 ZNF606 ZNF644 ZNF653 ZNF714 ZNF768 ZNF777 ZRANB2 ZSCAN18
Column: cas0105-0537-sd6.xls-Table_S3-B-Table_S3-B_Genes_up-regulated_in_EBV_-_DLBCL
Caption: Genes upregulated in EBV(+)DLBCL-E and EBV(−)DLBCL

Paper: PMC4317839 (part 5 of 5)
